Gene lists read by software from the paper's tables and supplementary files (Rummagene). Names were converted to human gene symbols, whatever the organism studied; row order is not kept.

Genes (61): MAOB, ACOT4, AACS, METTL6, ENPP3, RPE, ALG13, ENGASE, ACP4, ST6GALNAC4, GGPS1, SOAT1, CYP2F1, GAL3ST1, SRD5A3, MTHFD2, QDPR, GGT7, CHST2, GCK, A4GALT, NT5C2, ACO1, STX12, HS3ST3A1, NMNAT1, ACSS2, AMD1, GALNT4, AOX1, CA5A, RPE65, PPCS, ATP6V1G1, POLR2G, ENPP2, PEMT, GLUD2, SULT1E1, UGT1A10, CNDP1, SRM, DSE, XDH, CYP46A1, IDH3B, EPHX2, PDHB, NAA80, MBOAT2, CYP2E1, CPT1A, B3GNT4, PLCB2, PIGP, MPI, SUV39H2, ALDH1A3, HS3ST5, ALAS1, JMJD7-PLA2G4B
Column: 12885_2022_9331_MOESM3_ESM.xlsx-70_KEGG_metabolic_pathways-Component_genes
Caption: of Genes and Genomes (KEGG) metabolism pathways as the source of metabolic genes [16, **3**]  Additional file 3. 70 KEGG metabolismpathways analyzed in this study. KEGG: Kyoto Encyclopedia of Genes and Genomes

Genes (58): CSAD, B4GAT1, GCK, CYP2E1, SRM, DOLPP1, GFPT2, PLA2G15, DLST, AASDHPPT, POLR2G, VARS2, GLB1, PMM2, PIGW, RPIA, MAOA, ECHS1, CA5B, UGT1A8, ALDH3B1, MAOB, COX10, GPAM, SLC27A5, LSS, ALPP, PAPSS1, ST6GALNAC3, GART, HPSE, B3GALT6, UQCR10, STX2, PLA2G6, ENPP3, GLYCTK, GGT1, TECR, PAFAH1B1, SGPP2, EXT2, B3GALT5, NT5C2, ALDH1B1, PDHB, CPT1C, AHCY, CYP3A5, AZIN2, PDSS1, ALAS2, B3GNT2, AKR1C4, PCK2, GALNT15, GALK1, PLCB1
Column: 12885_2022_9331_MOESM3_ESM.xlsx-70_KEGG_metabolic_pathways-Unnamed_3

Genes (63): PMM1, NDUFA5, ME3, ENPP1, ECHS1, PCK2, ADI1, SQLE, GSTP1, INPP1, GPD1, RPE, GLB1, CHPF, PIGM, MANBA, SULT1A4, LIPG, UGT1A7, MTHFD2, ST3GAL6, IARS2, PGM2, ALPG, GLYCTK, ACADS, TYMS, GLUD2, PLA2G2E, HPSE2, GFPT2, AGXT2, BAAT, CA6, DLST, ST6GALNAC6, RPN1, UGT1A10, VAMP5, BUD23, GALNTL5, B3GNT2, ALDH3B2, AKR1C4, HPD, POLR2H, PANK3, MAOA, IDO2, PGK2, UGT2B28, GLA, ALDH1B1, ABAT, PLPP3, ENPP3, ALDH9A1, GGT5, HMGCS2, CYP2J2, EXT1, ALOX5, CYP3A5
Column: 12885_2022_9331_MOESM3_ESM.xlsx-70_KEGG_metabolic_pathways-Unnamed_4

Genes (61): AOX1, GALK1, GOSR2, GGT1, GPD1L, MAN2B1, ALDH3A2, FUT9, COXFA4, ELOVL5, ENPP1, MAOB, ACADSB, CYP3A4, PPCDC, SEPHS1, EBP, PGK1, FTCD, SULT1A3, FBP2, PDHA1, ACADS, EPHX1, B4GALT1, DGKZ, CA12, NDST3, GALNT6, UPB1, ALDH9A1, LPCAT1, DHFR, CS, IPMK, ALAS2, GLB1, GALC, ACP6, CYP7B1, POLR2E, CPS1, CHST1, UGT1A7, ALDH1B1, IDI2, PIGN, CYP4A11, AMY2B, XYLT1, GLS2, ENPP3, AHCY, HSD3B2, B4GALNT1, GALE, ALG14, PLA2G10, UGT1A6, GRHPR, GSTT2
Column: 12885_2022_9331_MOESM3_ESM.xlsx-70_KEGG_metabolic_pathways-Unnamed_5

Genes (61): UGT1A6, PFKM, ENPP1, UGT1A8, GSTP1, GLS2, PDHB, ALDH1B1, LPGAT1, ACADSB, GLB1, HMGCS1, PLCD1, GSTT1, UGT2B28, ALDH3A2, CS, CYP3A4, GAD1, B4GALT1, PRPS2, GUSB, POLR2E, PIGS, RFK, CYP51A1, MAOA, XYLT1, SGMS2, BST1, GBA1, MAN1B1, CHSY3, CA7, CYP2J2, AGXT2, PDHA1, GGH, ST3GAL2, ABAT, ELOVL6, PAPSS2, AKR1C4, HADHA, AASDH, SNAP29, PLA2G2A, PLA2G3, DGKE, GALNT5, AOC2, ALDH1L1, CYP3A5, GGT1, DNMT1, B3GNT5, ALDH2, PDHA2, POLR2F, GALE, ARG1
Column: 12885_2022_9331_MOESM3_ESM.xlsx-70_KEGG_metabolic_pathways-Unnamed_6

Genes (63): MVK, ARG2, HAO1, ALDH1B1, METTL6, HSD17B4, CHST11, PPA2, ALG3, MAOA, GPAM, NNT, UGT1A7, GSTT2, MTHFS, DGKD, HPD, GBA1, GMDS, XYLT2, SEPHS2, POLR2I, AKR1B10, VNN2, PMM2, GBGT1, GSTZ1, ALDH2, HYAL3, B3GNT7, PIGF, DHCR7, PLA2G4A, ACADM, ABAT, PGM2, ENPP6, ACADL, SDS, LARS1, NEU4, GAD1, TYR, PLCB3, FUT9, BAAT, GALNT16, GCH1, POLR2F, RDH8, FBP2, PCK1, GLUD2, PDHA1, STX7, UGT2B28, ACP3, ACOT2, GGT1, GMPS, AANAT, ST6GALNAC5, HSD3B1
Column: 12885_2022_9331_MOESM3_ESM.xlsx-70_KEGG_metabolic_pathways-Unnamed_7

Genes (63): CHST14, ENPP1, MTFMT, B3GAT1, GOT2, ALDH2, ADSS2, PLA2G3, SULT1A1, PGM2, DHRS3, PDHA2, FPGS, SPHK2, RRM2B, ALAD, UPP2, B4GALT1, NEU2, STX6, EHHADH, FUT7, ACAT2, COMT, CA2, PLCB4, CYP3A4, LARS2, ATP5MF, HGD, YOD1, LALBA, ACADM, FLAD1, GALNTL6, AOX1, CYP27B1, ST3GAL1, TRDMT1, GNS, ST3GAL2, POLR2J, METTL2B, DGKH, CYP2C18, AOC2, SLC33A1, PFKFB4, GSTT1, SCP2, LPCAT4, PLA2G5, VNN1, PFKM, UXS1, ALDH3A1, PDHA1, GAD2, DPM2, MBOAT2, GLUD1, MDH2, UGT1A5
Column: 12885_2022_9331_MOESM3_ESM.xlsx-70_KEGG_metabolic_pathways-Unnamed_8

Genes (66): ACAT1, ACADM, CD38, MDH1, TYR, NEU2, GALNT13, UGT1A5, ELOVL2, PLOD2, SPR, PIGQ, HYAL4, MBOAT7, GSTZ1, CPS1, HEMK1, UGDH, NDST1, B3GAT1, HPRT1, MBOAT1, MGAT5, VARS1, ALDH2, PLA2G12B, YOD1, CRYL1, NDUFS7, AKR1D1, DNMT3A, ACAT2, PFKL, WARS1, MIOX, PMM1, PGM2, DHCR24, BUD23, SMS, NEU1, GLS, GGT6, UGT1A6, POLE3, PANK1, ST3GAL5, METTL6, CYP1A2, AOC2, FUT6, ALDH1B1, GATM, PFKM, PLA2G4E, STX1A, GSTP1, FUT2, AMT, PDHA2, AKR1C3, CYP2C18, SULT2B1, ADSL, XDH, B4GALT3
Column: 12885_2022_9331_MOESM3_ESM.xlsx-70_KEGG_metabolic_pathways-Unnamed_9

Genes (66): GSTT2, MGAM, DNMT3B, STX11, ALDH3A1, TPI1, IDO1, TALDO1, PGD, ALDH1B1, SDS, FUT5, HSD17B10, CYP3A4, PIGH, ALPL, AMDHD2, MTMR7, ADH1B, FDPS, GLCE, NT5M, JMJD7-PLA2G4B, ALDH2, GLUD1, CYP2C18, PLOD1, CDA, GK, RPN2, GGT6, HAL, PLA2G4B, TYMS, FUT1, FUCA1, ALOX15, FADS1, BCAT1, PANK4, GCNT3, PDHA2, MIOX, CYP4A11, CA3, MTMR6, MT-CYB, ACAT2, PTGIS, CHSY1, ASL, ST3GAL1, HSD17B7, CDO1, HYAL1, SUOX, LDHC, CHAT, ST3GAL2, CPOX, POLR2I, PFKL, MTHFD2L, ACOX2, PLPP3, UGDH
Column: 12885_2022_9331_MOESM3_ESM.xlsx-70_KEGG_metabolic_pathways-Unnamed_10

Genes (68): ACAT1, GALNT10, MCEE, CA4, HEXB, PLA2G4E, LPCAT1, ST3GAL1, TXNRD1, FUCA2, GSTT1, GUSB, COMT, BCAT2, STT3A, PGP, BPNT1, HAGH, STX16, ACAT2, UGT2A1, LCMT2, DGAT2, PLA2G2F, CYP2D6, CHPT1, PTS, ACSS1, ATP6V0A1, MSMO1, GNPDA2, HNMT, DHFR, FH, NEU1, MTMR6, UGDH, TMLHE, CHST11, B4GALT2, UPB1, BLVRA, GLS, TPI1, FADS2, LDHC, ALOX12B, ADH1C, NADSYN1, HSD3B7, MGAM, POLR2J, CAT, ADO, AOC3, GYS1, FUT4, HYAL2, CKMT1A, ALDH7A1, HIBCH, PIGO, CYP7A1, HS3ST3B1, PDSS2, GSTO1, TKT, INPP5A
Column: 12885_2022_9331_MOESM3_ESM.xlsx-70_KEGG_metabolic_pathways-Unnamed_11

Genes (65): ST6GALNAC1, EHMT2, IARS1, ADH1B, NUDT12, UGT2A1, VAMP1, PAPSS1, ADH4, DPYS, GYS2, NAGA, FBP1, MGAT3, AGPS, GK2, CYP27A1, B4GALT4, OXCT1, ACADVL, POLE3, HADHA, ABAT, IL4I1, CHPF2, GNMT, ACOX3, PMVK, GUSB, HEXB, ALDH2, HS2ST1, DDC, FDFT1, GSTA5, FUT3, SDHD, PHPT1, JMJD7-PLA2G4B, ACER2, AKR1C3, AOC3, INPP5B, ALPI, ASL, NME6, HK2, GLS2, IMPDH1, CYP11A1, AGA, PIGG, CYP4F2, ACAT2, GMDS, CHST13, UGT2B28, P4HA2, FADS2, SPAM1, ATP6V1G2, PTDSS1, MTHFD1L, SHMT1, PAH
Column: 12885_2022_9331_MOESM3_ESM.xlsx-70_KEGG_metabolic_pathways-Unnamed_12

Genes (61): UGCG, NT5C1B, OGDH, HADH, ACY3, TKTL2, HK1, CHST15, AKR1C3, MTHFD1L, ADH1B, HK2, UXS1, PAPSS2, PECR, FUT2, VAMP3, GSTZ1, MGST2, GALNT9, UGT1A9, SULT1A2, MTMR1, BUD23, EHHADH, GLA, ALDH9A1, DAD1, HGSNAT, IL4I1, CYP2C18, IMPDH2, GOT1, MAN2C1, AMACR, SC5D, ST8SIA1, ALDH6A1, ACHE, DHDDS, MTHFD1, ACAA2, SMS, ADH5, COASY, ATP6V0B, CHST4, PIGZ, ACAT1, GLUL, ACOX3, ACAT2, HS6ST2, BLVRB, FMO4, SHMT1, PLA2G6, INPP4A, ADSS2, POLR1D, PFKFB3
Column: 12885_2022_9331_MOESM3_ESM.xlsx-70_KEGG_metabolic_pathways-Unnamed_13

Genes (63): DPYD, PAFAH1B3, GALNS, CYP7A1, DCXR, FCSK, ACP1, B3GALT4, GCAT, ALDH2, SDHB, PRDX6, PTGES2, ADH1C, LAP3, B3GALNT1, GNPNAT1, MTHFD1, PNPT1, BDH1, FUT1, DEGS2, SCD5, DGAT2, ATP5PO, CA8, CHST12, ACAT1, CKB, ALDH7A1, ACSS1, HK2, HK3, PLA2G2E, TRMT11, PRPS2, MVD, INPPL1, CES2, ACAA2, B4GALT7, ST3GAL3, PLA2G3, CYP2C18, MAN2B2, GPAA1, NT5C3A, UGT1A5, LIPA, BNIP1, GPT, HAO2, MGAT2, B3GAT3, KMT5A, PLA2G2C, LDHB, ALDH3A2, ALDH1A3, GALNT7, PGD, HSD11B2, IL4I1
Column: 12885_2022_9331_MOESM3_ESM.xlsx-70_KEGG_metabolic_pathways-Unnamed_14

Genes (62): CYP8B1, CEL, UROS, RPEL1, HMGCR, B4GAT1, MTR, PANK2, CHST7, HADH, HS3ST1, ACADM, ADH4, UGT1A9, ADH1B, IDUA, GFPT1, ADH1C, CA14, ENOPH1, STX3, FUT8, POLR2K, MARS2, ADH1A, ST8SIA5, ALG12, NOS3, ACP2, ARSA, GSTZ1, NEU3, LDHC, GALT, PLA2G2D, NANS, PLA2G10, METTL2B, HEXA, IDH3A, SCD, HK1, PFKFB2, PLA2G2E, SULT1E1, SYNJ2, RBKS, PHGDH, MT-CO2, MGST1, GCNT4, ADSL, ALOX15B, DGKZ, NMRK1, TAT, UCKL1, AGK, HADHA, PIGU, AFMID, LDHB
Column: 12885_2022_9331_MOESM3_ESM.xlsx-70_KEGG_metabolic_pathways-Unnamed_15

Genes (64): ALOX15, GBA3, LDHD, ACP5, ADH5, OGDH, ACSM1, UPB1, CYP2S1, ATIC, B3GALT6, HEXB, ETNK1, DMGDH, TM7SF2, G6PC2, PLA2G2A, MTMR1, NME6, HYI, DHODH, GPT2, SDHC, UST, CYP39A1, SPHK1, HSD11B1, HCCS, NT5C1A, IDI1, HK1, PLA2G10, HS3ST3B1, BCAT1, DDC, PIP4K2B, UGT2B11, MIF, HADHB, HEXA, GCNT2, BHMT, MT-CO1, HACD1, PGAP1, ALDH3B1, TUSC3, NOS2, SETMAR, ALDH7A1, GLUD1, DHDH, CHST6, PLA2G3, UGDH, SCLY, MGST3, BCO1, MCEE, TKFC, ECHS1, VAMP2, ALDOA, GALNT11
Column: 12885_2022_9331_MOESM3_ESM.xlsx-70_KEGG_metabolic_pathways-Unnamed_16

Genes (60): PFKFB1, POLR1D, ALDH3B2, OGDH, MTHFR, QPRT, TPMT, GOT2, TPH1, HADHA, SGSH, HADHB, GSTO1, JMJD7-PLA2G4B, GCNT1, PIGT, STX10, GUSB, PLA2G4A, CHST13, SHMT2, ACO2, MAN1C1, DDO, HS3ST2, GLA, BCAT2, PLA2G12A, ATP6AP1, HMGCL, NOS1, SGPL1, ALDH7A1, MTMR2, CYB5R3, UGT2B11, NSDHL, AGPAT3, CH25H, UGT2A1, POLD3, ADH7, PAFAH2, HSD17B2, PLCD3, B3GNT3, ADH1C, ALDOC, AHCYL1, HK3, NAA80, HAGHL, ACAA1, CA9, DGKE, HEXA, IDH2, GSTA3, ALDH9A1, RDH10
Column: 12885_2022_9331_MOESM3_ESM.xlsx-70_KEGG_metabolic_pathways-Unnamed_17

Genes (52): VAMP7, HSD17B3, UGP2, DPM2, CA1, B3GALT5, ACSS1, PLA2G6, DBT, POLR2L, HS6ST1, HEXB, GANC, PIGK, CSGALNACT2, AWAT2, ADH4, PLA2G2A, GOT2, NAMPT, ALDH3A2, GALNT8, GSTM1, COX8C, ADSS1, PIKFYVE, CYP3A43, ACOX1, GGT7, ADH1A, UGT2B10, ALDH9A1, DGKD, ALDOB, SOAT2, AOC3, CDO1, IL4I1, GFPT1, CYP4A22, GUSB, AKR1B10, SRR, DBH, IDH1, NAT1, HADHA, PNPT1, NEU3, SHMT2, TREH, CYP26A1
Column: 12885_2022_9331_MOESM3_ESM.xlsx-70_KEGG_metabolic_pathways-Unnamed_18

Genes (53): XYLB, GPX7, BBOX1, PSAT1, GALNT14, AMY1A, PIGY, NT5C, DPM1, ADH6, UGT2B7, PLA2G5, SMPD4, PGAM2, ACOT1, UGT2B11, H6PD, ECHS1, FTMT, CES5A, ACY3, NAGLU, LDHB, FPGT, IMPA1, SNAP47, POLR2K, APIP, DDC, ADH7, LCT, GSTA5, DPYS, ALDH3A2, FCSK, ADH5, PLA2G4E, HADHA, PLA2G2E, ACO1, PCYT1A, ABO, PLA2G4A, B3GAT2, AGPAT4, MT-CO3, GLS, HS3ST3A1, GGT5, CYP21A2, PCCB, GLUL, NME1-NME2
Column: 12885_2022_9331_MOESM3_ESM.xlsx-70_KEGG_metabolic_pathways-Unnamed_19

Genes (53): MGST2, P4HA1, AFMID, PLA2G12B, PDE11A, MAT2B, HEMK1, POLA2, GANAB, NANP, ACOT7, ALDH9A1, PLA2G5, HEXA, CYP2C9, KHK, GALK2, B3GNT6, AASS, UGT2B10, CYP2A13, COX5B, UGT2B4, ADH6, AMT, IMPA2, AMY1B, ACLY, DGKH, NDST2, UGT1A9, AKR1B1, NMNAT3, DPYD, SGMS1, GAD1, ACYP2, SEC22B, B4GALT3, HSD17B1, RPEL1, ADH5, PLA2G10, PIGL, METTL2B, HIBCH, PLA2G1B, GSTO1, CSGALNACT1, ALDH6A1, GSTA4, BHMT, GOT1
Column: 12885_2022_9331_MOESM3_ESM.xlsx-70_KEGG_metabolic_pathways-Unnamed_20

Genes (51): MAT1A, PIGV, B4GALT2, ADH1B, HAL, LDHAL6B, PNLIPRP2, G6PC1, NDST4, MGST1, PGAM1, ME1, COX4I1, POLD3, ACER3, VAMP4, AMY1C, MMAB, PRPS1L1, GLDC, CYP1A1, ECHS1, HMGCL, AKR1B1, GPX6, AWAT2, IDS, EHHADH, AOC1, ALG1, ACOX1, GAD1, PLA2G4B, PLA2G12B, UPRT, FBP1, CYP19A1, ADH1A, JMJD7-PLA2G4B, PIP5K1A, ACSL6, PLA2G2A, PNP, CYB5R1, MLYCD, MDH2, UGT2A3, GAD2, C1GALT1, CHST3, LCMT2
Column: 12885_2022_9331_MOESM3_ESM.xlsx-70_KEGG_metabolic_pathways-Unnamed_21

Genes (50): ALDH7A1, TAT, GSTM4, ALDH1A3, UROC1, FMO1, DLD, MTMR2, HS6ST3, CHST12, PLA2G4B, CYP1A2, HADHA, ST3GAL4, GSTA5, HSD17B12, ADH1A, ALDH3A2, PNLIPRP1, VAMP8, ALDH9A1, ACYP1, UGP2, FECH, CHPT1, CYP26C1, UGT1A4, ATP6V0A4, MGAT4A, CANT1, IVD, GALNT18, LCMT1, PIGB, CYP17A1, ARSB, PLA2G4A, CERK, UGT2B7, NMNAT2, AMY2A, PRPS1, PLA2G2F, POLR2L, ADH1B, PCCA, FPGT, PIP5K1B, GOT2, ASNS
Column: 12885_2022_9331_MOESM3_ESM.xlsx-70_KEGG_metabolic_pathways-Unnamed_22

Genes (50): CYP11B2, GGCT, B4GALT7, ATP12A, PNLIP, ALDH3A2, AHCYL1, HACD2, ADH1C, SMS, UGT1A1, NT5E, TRMT11, ALG10B, HMOX1, AK1, ALDOC, MDH1, CBS, CYP3A7, HEXB, FMO2, BCKDHB, CA13, SMPD2, DERA, B4GALT4, PGM1, YKT6, PLA2G2C, HK2, PLA2G5, ALDH7A1, LAP3, ACSM3, CYP2C19, MGST2, PIGX, AGXT, ALDH9A1, UGT2B11, GAMT, PLA2G7, NME4, MBOAT1, ISYNA1, GALNT12, B3GAT3, UGT2B4, CYP1B1
Column: 12885_2022_9331_MOESM3_ESM.xlsx-70_KEGG_metabolic_pathways-Unnamed_23

Genes (48): G6PD, LDHAL6B, MTAP, UGT1A1, GAD2, AHCYL2, MGST3, ALDH3A2, ASMT, GSTM3, HEXA, PLA2G2D, ALDH7A1, ENPP7, AKR1B1, ADH4, PTGS2, CYP11B1, SNAP23, PSPH, ACAD8, PIGA, DLAT, PLA2G6, CYP2C8, ALDH3B1, HMOX2, MT-ATP6, NADK, UGT2A3, DGAT1, GALNT2, UGT2B17, STT3B, NME1-NME2, GLUL, KMT5B, HK3, NME1, B3GAT2, AOC1, ST3GAL3, CTH, INPP5J, PYGB, MGST1, PLA2G2F, AGMAT
Column: 12885_2022_9331_MOESM3_ESM.xlsx-70_KEGG_metabolic_pathways-Unnamed_24

Genes (44): ADH4, PLA2G2E, DEGS1, OGDHL, LDHAL6B, UGT1A4, MGST3, CYP2C9, B4GALT2, CYP2B6, EXTL1, MT-ATP8, HK2, GALNT3, GLYCTK, PYGM, NIT2, CTH, SUV39H1, HSD17B6, SUCLG1, HK1, AK2, NNMT, UGT2B11, ME2, PLA2G12B, MAN1A2, PGM1, GOT1, PLPP1, GSTM2, NME2, FMO3, GPLD1, BET1L, ALDH7A1, UGT1A3, AGXT, ACSM4, MAT2B, ECHS1, INPP5K, B3GALT2
Column: 12885_2022_9331_MOESM3_ESM.xlsx-70_KEGG_metabolic_pathways-Unnamed_25

Genes (44): PPOX, FTCD, SGPP1, AK4, HSD17B7, GOT1, PC, MAT2A, PLA2G12A, HMGCS2, DLD, GSTA3, PTGS1, PLA2G10, HK1, ALDH9A1, UGT2B17, GSTM5, ALG10, ASH1L, EXTL2, ALDOA, PLPP2, LDHA, PIGC, UGT2B15, GAA, SYNJ1, PKLR, ATP5PD, UGT1A10, NME3, GALNT17, ADH5, UGT2A3, SARDH, ALDH3B2, MLYCD, PYGL, STX18, PYCR1, TKTL1, LPL, B3GALT1
Column: 12885_2022_9331_MOESM3_ESM.xlsx-70_KEGG_metabolic_pathways-Unnamed_26

Genes (41): GOSR1, ALDOC, CYP2C19, EXTL3, GSTA1, SETD1B, PLCD4, ALDH9A1, GSTM1, LDHAL6A, SDHA, MDH2, KMO, MTR, UGT1A8, ST8SIA1, POLA2, ALDH1B1, UGT2B11, FTH1, ALDH4A1, AMT, ASS1, AMDHD1, GALNT1, UGT2A3, ALG11, CYP2A13, POLR3C, PLA2G4B, LPCAT3, NDUFA2, ADH5, LDHA, NEU4, EHHADH, UGT1A1, HK3, ALDH3A2, PFKP, PLA2G2C
Column: 12885_2022_9331_MOESM3_ESM.xlsx-70_KEGG_metabolic_pathways-Unnamed_27

Genes (37): ALG8, GLA, PCCB, PLA2G2A, ENO1, ALDH18A1, CHDH, UGT1A4, PLA2G2F, ITPKA, GPI, UGT2B10, SUCLG1, DLAT, SUCLA2, ST3GAL2, CANT1, HMGCS1, UGT2A3, SNAP25, UGT1A3, ASPA, NDUFA3, CYP2C8, ALDOB, DOT1L, GSTA2, DGKQ, CBS, PAFAH1B2, ALDH3A2, HEMK1, GALT, POLR3G, UGT2B11, UGT1A7, CAD
Column: 12885_2022_9331_MOESM3_ESM.xlsx-70_KEGG_metabolic_pathways-Unnamed_28

Genes (37): ACACB, GSR, UGT2B15, NDUFA1, GNE, ACSL5, ALDH2, ST3GAL1, WARS2, MAT1A, UGT2B7, ALDH7A1, PLA2G2D, ADH1A, CYP3A7, SAT1, UGT1A4, UGT1A1, ETNK2, LCMT1, HIBCH, ITPA, CBS, ITPKB, MTMR7, ALDH5A1, ACER1, PKM, POLR3F, USE1, CYP2C9, SUCLA2, NSD2, AMPD1, ALOX12, MDH1, ALG2
Column: 12885_2022_9331_MOESM3_ESM.xlsx-70_KEGG_metabolic_pathways-Unnamed_29

Genes (36): MMUT, ITPK1, AHCYL2, UGT1A6, ALDH7A1, EHHADH, AMPD3, GOT2, ADH1A, GFUS, CYP2C9, ALDH5A1, UGT1A3, ASS1, CTH, NUDT2, STX5, NAGK, UROD, UGT1A1, PFKP, CYP3A7, SUCLG2, HDC, NAGS, DLD, LPCAT2, GSTA4, DPAGT1, PLA2G4A, DGKB, PLA2G1B, FMO5, PLPP1, GSS, B4GALT5
Column: 12885_2022_9331_MOESM3_ESM.xlsx-70_KEGG_metabolic_pathways-Unnamed_30

Genes (35): UGT2B4, RFT1, DAO, UGT1A10, HMGCS2, DGKG, EHHADH, PLD1, UGT1A5, SUCLG2, CDIPT, UQCRQ, UGT1A1, AMPD2, ASNS, PC, GSTA4, CHIT1, IDH3G, BDH2, PIPOX, GPX7, RRM1, CTH, LCMT2, CYP2C19, C1GALT1C1, PRIM1, OGDHL, STX4, UGT1A3, AKR1B1, PLA2G5, BPGM, ASAH1
Column: 12885_2022_9331_MOESM3_ESM.xlsx-70_KEGG_metabolic_pathways-Unnamed_31

Genes (34): PLA2G12A, GPX6, AKR1A1, ATP6V1H, GSTM4, OXCT2, INPP4B, ACO2, GCDH, PLA2G12B, PRIM2, MAT2A, ACACA, CYP2C19, RRM2, CYP2A6, CYP26B1, DAO, TRMT11, UGT1A8, UGT1A3, SORD, PCK2, SETD1A, AMD1, UAP1, PPAT, PLPP2, DPM3, NME4, COX15, STX19, GLO1, EHHADH
Column: 12885_2022_9331_MOESM3_ESM.xlsx-70_KEGG_metabolic_pathways-Unnamed_32

Genes (32): MAOB, NME5, GMPPA, DHRS9, ALDH7A1, HMGCS1, PLA2G4B, ACSM2A, UGT1A10, CYP2C8, UGT1A7, ATP5F1D, GUCY2D, CYP2A7, VTI1B, RENBP, HMBS, GCLC, MPST, GCDH, DGKA, CYP2C19, PLCE1, ASPA, LDHAL6B, SMPD1, GOT1, ACSS3, PLD2, GSTM4, DDOST, PCK1
Column: 12885_2022_9331_MOESM3_ESM.xlsx-70_KEGG_metabolic_pathways-Unnamed_33

Genes (30): TYRP1, ALDH1B1, POLD4, B4GALT6, DPYS, CP, ALDH6A1, MAOA, BET1, UGT1A8, GSTM3, MGAT4B, PLPP3, KMT5C, PTDSS2, NME1, PLA2G1B, ACSM5, LHPP, LDHAL6A, PCCA, UGT1A6, UGT1A10, GSTK1, ACOX3, LDHA, CHIA, PFKP, AOC1, CYP2C8
Column: 12885_2022_9331_MOESM3_ESM.xlsx-70_KEGG_metabolic_pathways-Unnamed_34

Genes (30): SPTLC2, TYMP, ACSL1, GSTM3, NPL, DNMT3L, ATP6V0D2, CPS1, DTYMK, VTI1A, INMT, SETD7, UGT2A3, ATIC, TAT, PGM2L1, CBR1, ACACB, PIP5K1C, L2HGDH, LIPC, CYP2B6, ALDH7A1, UGT1A7, ALG6, PLA2G2F, GPX5, DGAT1, GMPPB, ALDH2
Column: 12885_2022_9331_MOESM3_ESM.xlsx-70_KEGG_metabolic_pathways-Unnamed_35

Genes (26): TDO2, MIF, HIBADH, NME2, COX7A2L, DGKI, CTPS1, TSNARE1, UGP2, CYP2B6, UGT1A6, GSTM2, SPTLC1, P4HA3, ALDH7A1, UGT1A4, PIK3C3, UGT1A8, ACACA, TXNDC12, DPYD, ACAA1, AGL, MAN2A2, PCYT2, ALDH3A1
Column: 12885_2022_9331_MOESM3_ESM.xlsx-70_KEGG_metabolic_pathways-Unnamed_36

Genes (26): LCLAT1, CDS1, AKR1A1, STX8, SMPD3, CPT2, ALDH1B1, UGT1A5, MAN1A1, GSTM2, GALK2, CBR3, UMPS, GPX1, POLA1, UGT1A7, DGUOK, PIK3C2B, ATP5MC3, NSD3, EARS2, ACAA1, UGT2A3, NAA80, HAAO, PKLR
Column: 12885_2022_9331_MOESM3_ESM.xlsx-70_KEGG_metabolic_pathways-Unnamed_37

Genes (27): HSD17B8, GFUS, PNMT, PIK3C2G, CPT1B, UGT2A3, EHMT1, GPX2, UGT2B17, FBP2, KYNU, MAN2A1, SI, GPAT3, ENTPD8, AKR1B1, POLR3C, CYP2U1, UGT1A6, AGPAT3, UGT1A4, OXCT2, KDSR, UCK2, STX1B, GATM, ATP6V1C2
Column: 12885_2022_9331_MOESM3_ESM.xlsx-70_KEGG_metabolic_pathways-Unnamed_38

Genes (26): ATP5MC2, TK1, ALDH1A1, MGLL, GPX3, NME3, SETDB1, ST6GAL1, POLE2, AKR1C2, AGPAT4, DCT, AADAT, CYP2A13, STX17, PIP4K2A, PGM1, UGT8, PFKM, MMUT, UGT1A1, ACOX1, PLA2G1B, UGT2A1, LDHAL6A, ALDH2
Column: 12885_2022_9331_MOESM3_ESM.xlsx-70_KEGG_metabolic_pathways-Unnamed_39

Genes (26): ASAH2, POLD1, PFKL, LCMT1, GBE1, POLR3G, TPH2, EPRS1, CMAS, AKR1C1, PGS1, MCCC2, UGT1A4, B4GALT3, OTC, LTA4H, PIK3C2A, GPAT4, PKM, IDH2, RETSAT, AADAT, TK2, ATP5MC1, ECI2, CYP3A7
Column: 12885_2022_9331_MOESM3_ESM.xlsx-70_KEGG_metabolic_pathways-Unnamed_40

Genes (25): CYP1A1, PGM3, ALG5, UGT1A9, TPO, POLR3F, PTEN, GPX4, ECI1, UGT1A3, ALDH9A1, POLD2, ACMSD, UPP1, ACOT12, ATP5PB, LDHC, PRODH2, UGT2B15, RDH12, SETD2, LYPLA1, BCAT1, UGT1A1, PTGES
Column: 12885_2022_9331_MOESM3_ESM.xlsx-70_KEGG_metabolic_pathways-Unnamed_41

Genes (23): UGT2A1, B4GALT2, TH, SETDB2, ACSL3, CYP1B1, OAT, ALDH3A2, G6PC2, PLA2G1B, ATP5F1E, GNPDA1, GSTM5, IDH1, PIP4K2C, UGT1A3, GPX5, PRUNE1, AUH, CYP3A7, POLE, LRAT, GAPDH
Column: 12885_2022_9331_MOESM3_ESM.xlsx-70_KEGG_metabolic_pathways-Unnamed_42

Genes (21): MGAT5B, ACSL4, PNPLA3, MINPP1, CAD, ENO3, OPLAH, GPX1, UGT1A3, GMPPA, GANC, FAH, ADPRM, RDH11, UGT1A10, STS, CYP3A43, COX5A, PLOD3, BCAT2, CKM
Column: 12885_2022_9331_MOESM3_ESM.xlsx-70_KEGG_metabolic_pathways-Unnamed_43

Genes (20): NSD1, G6PC1, ACY1, CYP4A22, CDIPT, UGT1A8, GCLM, CES1, PDE4B, ALG9, TCIRG1, UGT1A5, PLPP1, IPPK, ENO2, BCKDHA, CMPK2, UGT2A1, GPI, GSTM5
Column: 12885_2022_9331_MOESM3_ESM.xlsx-70_KEGG_metabolic_pathways-Unnamed_44

Genes (19): GGT6, UGT1A7, DGKQ, PIK3CA, SAT2, MCCC1, UGT1A10, CYP2A6, SRD5A2, GPX2, UGP2, PIPOX, PGAM4, UGT1A9, GMPPB, UQCRHL, MOGS, PLPP2, POLR1E
Column: 12885_2022_9331_MOESM3_ESM.xlsx-70_KEGG_metabolic_pathways-Unnamed_45

Genes (17): SRD5A1, PGM1, PDE3B, ALDH9A1, PIK3CB, ADH7, NT5C1A, NAT2, CDS2, ATP4B, GSTA1, ANPEP, AGPAT1, GPX3, UGT1A8, FUT8, CYP2A7
Column: 12885_2022_9331_MOESM3_ESM.xlsx-70_KEGG_metabolic_pathways-Unnamed_46

Genes (16): PIK3CD, ADH6, UGT1A6, ALDH3A2, CYP3A43, DGKB, AGPAT2, ATP6V1D, UGT1A7, MGAT1, GGT7, POLR3A, PDE4A, UGT2B10, GPX4, CYP4A22
Column: 12885_2022_9331_MOESM3_ESM.xlsx-70_KEGG_metabolic_pathways-Unnamed_47

Genes (15): GSTA1, NUDT2, CYP7B1, CKMT1B, DCTD, ATP4A, CYP4F3, GSTO2, DHRS4, GSTA2, LDHB, PLCG1, UGT2B7, CEL, DGKG
Column: 12885_2022_9331_MOESM3_ESM.xlsx-70_KEGG_metabolic_pathways-Unnamed_48

Genes (15): UGT1A9, ALDH3A1, PLCG2, UGT2B4, PLPP3, GGT5, GPAT2, ATP5F1A, PLA2G4E, POLR2B, CYP1A1, PYCR3, ALDH1A3, GMPR2, UGT1A6
Column: 12885_2022_9331_MOESM3_ESM.xlsx-70_KEGG_metabolic_pathways-Unnamed_49

Genes (16): UCK1, LTC4S, MAOB, ATP5PF, LIPF, CYP1A2, UGT1A5, PDE6C, PLCZ1, DGKA, AKR1D1, GAA, POLR2A, G6PD, ALDH3B1, GAMT
Column: 12885_2022_9331_MOESM3_ESM.xlsx-70_KEGG_metabolic_pathways-Unnamed_50

Genes (15): ODC1, GSTK1, PDE6D, GPI, ALDH3B2, DGKI, HSD17B12, UGT2B17, DCK, GGT6, GSTA2, ADH7, PI4KB, ATP5ME, PRODH
Column: 12885_2022_9331_MOESM3_ESM.xlsx-70_KEGG_metabolic_pathways-Unnamed_51

Genes (14): PIK3CG, PDE4D, MAOA, GGT7, ALDH4A1, AKR1C2, UGT2B10, ALDH9A1, UGT2B17, POLR2D, UGT2B15, ADH6, PHOSPHO1, SDHA
Column: 12885_2022_9331_MOESM3_ESM.xlsx-70_KEGG_metabolic_pathways-Unnamed_52

Genes (13): INPP5E, CKMT2, UGT2B7, ALDH3A2, UGT2A1, GGT5, AOX1, LCLAT1, PDE6A, AKR1C1, ATP6V1A, UGT2B15, POLR2C
Column: 12885_2022_9331_MOESM3_ESM.xlsx-70_KEGG_metabolic_pathways-Unnamed_53

Genes (11): CYP1A1, ALDH3A1, ALDH1A2, PRIM1, PYCR2, UGT2B4, GALM, HPGDS, ATP6V1E1, UCK1, OCRL
Column: 12885_2022_9331_MOESM3_ESM.xlsx-70_KEGG_metabolic_pathways-Unnamed_54

Genes (12): UPB1, UGT1A5, PRIM2, COXFA4L2, CYP3A43, PLA2G2C, PI4KA, UGT2B17, ALDOA, ADH7, ODC1, GPAT3
Column: 12885_2022_9331_MOESM3_ESM.xlsx-70_KEGG_metabolic_pathways-Unnamed_55

Genes (10): DHRS4L2, UGT2B15, ATP6V1B2, AK5, GNPAT, PTGDS, CYP1A2, DLD, TXNRD2, GSTK1
Column: 12885_2022_9331_MOESM3_ESM.xlsx-70_KEGG_metabolic_pathways-Unnamed_56

Genes (9): CYP1B1, LPCAT4, GMPR, CMPK1, DLAT, PLA2G2D, CYP2A6, RDH16, ATP6V1B1
Column: 12885_2022_9331_MOESM3_ESM.xlsx-70_KEGG_metabolic_pathways-Unnamed_57

Genes (9): ADH6, PLA2G12A, CYP2A7, POLR3K, PLA2G4E, NME5, UGT1A9, ALDOB, ATP6V1C1
Column: 12885_2022_9331_MOESM3_ESM.xlsx-70_KEGG_metabolic_pathways-Unnamed_58

Genes (9): PDE7B, UGT2A1, G6PC2, TBXAS1, GPAT4, ATP6V0C, RRM2B, RDH5, ADH7
Column: 12885_2022_9331_MOESM3_ESM.xlsx-70_KEGG_metabolic_pathways-Unnamed_59

Genes (8): PNP, COX10, CHKA, ALDH1A3, LDHA, UGT2B10, PDE5A, CYP1A2
Column: 12885_2022_9331_MOESM3_ESM.xlsx-70_KEGG_metabolic_pathways-Unnamed_60

Genes (8): G6PC1, ALDH3B1, UGT2B7, POLR1B, POLD4, ADH6, COX8A, PLPP1
Column: 12885_2022_9331_MOESM3_ESM.xlsx-70_KEGG_metabolic_pathways-Unnamed_61

Genes (8): PLPP2, PNPLA4, PGM1, ALDH3B2, UPP2, GUCY1A2, UGT2A1, COX7C
Column: 12885_2022_9331_MOESM3_ESM.xlsx-70_KEGG_metabolic_pathways-Unnamed_62

Genes (8): ALDH1A3, UGT2B4, SDHD, LYPLA2, CYP3A43, CTPS2, FHIT, GPI
Column: 12885_2022_9331_MOESM3_ESM.xlsx-70_KEGG_metabolic_pathways-Unnamed_63

Genes (7): PLA2G2C, ADCY3, SDHB, POLR2J2, ALDH3B1, UGT2B17, UGT1A9
Column: 12885_2022_9331_MOESM3_ESM.xlsx-70_KEGG_metabolic_pathways-Unnamed_64

Genes (7): ALDH3B2, ADCY2, DHDH, SDHC, CDA, AGPAT1, UGT2B15
Column: 12885_2022_9331_MOESM3_ESM.xlsx-70_KEGG_metabolic_pathways-Unnamed_65

Genes (6): NT5M, PLA2G2D, CYP3A43, GSTO2, ADCY1, ATP6V1G3
Column: 12885_2022_9331_MOESM3_ESM.xlsx-70_KEGG_metabolic_pathways-Unnamed_66

Genes (6): POLA1, DUT, LPCAT2, COX7B, UGT2B10, UGT1A9
Column: 12885_2022_9331_MOESM3_ESM.xlsx-70_KEGG_metabolic_pathways-Unnamed_67

Genes (6): COX7A1, GSTO2, PDE3A, PLA2G12A, POLR3H, UGT2B7
Column: 12885_2022_9331_MOESM3_ESM.xlsx-70_KEGG_metabolic_pathways-Unnamed_68

Genes (6): AGPAT2, PDE2A, UGT2B10, UGT2B4, COX7A2, UCKL1
Column: 12885_2022_9331_MOESM3_ESM.xlsx-70_KEGG_metabolic_pathways-Unnamed_69

Genes (6): POLR2J3, PLD1, UGT2B17, PDE1C, UGT2B7, COX6C
Column: 12885_2022_9331_MOESM3_ESM.xlsx-70_KEGG_metabolic_pathways-Unnamed_70

Genes (6): UGT2B15, UGT2B4, COX17, CHKB, POLR1A, ADSS1
Column: 12885_2022_9331_MOESM3_ESM.xlsx-70_KEGG_metabolic_pathways-Unnamed_71

Genes (5): ADA, ATP5F1B, UGT2B17, POLR3B, PISD
Column: 12885_2022_9331_MOESM3_ESM.xlsx-70_KEGG_metabolic_pathways-Unnamed_72

Genes (5): PLD2, UGT2B15, ENTPD8, COX6B1, ENTPD4
Column: 12885_2022_9331_MOESM3_ESM.xlsx-70_KEGG_metabolic_pathways-Unnamed_73

Genes (16): FMO4, RPN2, RFT1, AOX1, PCYT1B, GGT6, CA14, RPE65, RDH16, PLA2G2C, ALDH1A2, DPM2, BCO1, STT3A, MGAT5B, LRAT
Column: 12885_2022_9331_MOESM8_ESM.xlsx-Additional_file8-id
Caption: BCR-related gene. Therefore, these 16 genes were included in the subsequent analyses (Additional file **8**)  Additional file 8. A list of coreenrichment genes related to the prognosis of prostate cancer patients.Each gene included had a p value < 0.05. HR,hazard ratio

Genes (155): AKR1C3, AGPAT4, INPPL1, PLD2, PLD1, CA14, GPX7, PNLIPRP1, GSTM5, JMJD7-PLA2G4B, GSTT2, RPE65, PIK3C2B, AKR1B1, PIK3CD, PLCZ1, CEL, INPP5J, UGT1A6, PLA2G1B, CA9, AOC3, CYP4F3, RDH16, DGKQ, SYNJ1, BCO1, CYP2C9, LIPG, AOC2, GSTA2, AGPS, CYP3A4, DGKZ, INPP4A, ADH4, ENPP2, CYP26B1, DGKA, HAL, DCT, MAOB, FMO2, PIK3C2G, AOX1, DGAT1, CHKB, LPCAT2, DGKH, CYP2A6, PGS1, ETNK2, HPD, HPGDS, LPL, GGT6, GLS2, UGT2B7, ALDH3B1, UGT2A1, PTGS2, FADS2, PLA2G3, PAFAH1B1, ADH1A, FMO3, DGKE, RDH5, PIP5K1B, ALDH1A1, ADH1B, RDH10, PNLIP, DGKG, PLCG1, CYP4A11, PLCB2, PNMT, PLA2G5, ADH7, CYP4A22, AMT, CYP2D6, GPAT2, GSTP1, CA4, PNLIPRP2, INPP5E, PLCG2, FMO4, GGT7, UGT1A7, MBOAT1, GSTM2, INPP5B, ALOX5, GSTM3, LIPF, INPP1, CA12, GGT5, PIP5K1C, ITPKA, CYP2C8, MGLL, PLCB1, CA3, PLA2G6, CYP3A43, PLCE1, ALOX12, ALDH3A1, PISD, CYP3A7, ENPP6, GK2, LIPC, GPX3, PLA2G2C, ADH6, AKR1B10, LCAT, CYP26C1, PLPP3, GSTM4, PLCD1, PCYT1B, PLCD4, PTGIS, PLA2G4A, ADH1C, PHOSPHO1, CYP3A5, FMO1, GPAT3, PTGDS, CYP2A7, GSTM1, CYP2E1, GPX2, PTGS1, LRAT, PLA2G4B, ALDH1A2, ISYNA1, TRMT11, PNPLA3, PLCD3, GLS, GPD1, TH, DGKI, ACHE, LPCAT4, CYP2A13
Column: 12885_2022_9331_MOESM7_ESM.xlsx-A-Corresponding_core_enrichment_genes
Caption: the cutoff criteria mentioned in the “Metabolic genes related to biochemical recurrence” section, among **7**  Additional file 7. Metabolism pathwaysand their corresponding core enrichment genes significantly enriched in normalsamples (A) and tumor samples (B). KEGG: Kyoto Encyclopedia ofGenes and Genomes

Genes (38): ALG10B, MGAT5, ALG14, GGPS1, MAN1B1, ALG2, PMVK, ST6GAL1, RFT1, DOLPP1, DAD1, RPN2, MGAT2, PDSS2, MVK, HMGCS2, ALG3, GANAB, ALG5, ALG8, STT3B, HMGCR, MGAT5B, MGAT4A, PDSS1, ALG10, ACAT1, ALG1, STT3A, ALG12, ACAT2, ALG6, DDOST, DPM2, B4GALT3, TUSC3, DPM3, RPN1
Column: 12885_2022_9331_MOESM7_ESM.xlsx-B-Corresponding_core_enrichment_genes

Paper: PMC8896158
